Gene lists read by software from the paper's tables and supplementary files (Rummagene). Names were converted to human gene symbols, whatever the organism studied; row order is not kept.

Genes (39): XKR6 MCM2 KRI1 SMAD4 ERBB3 CLDN9 BCL2L12 CTNNB1 TP53 TECTA GTSF1L CCN4 EPPK1 PTEN BRAF TMEM214 DECR1 TYK2 HLA-DOA CYFIP1 SPOP GRID2IP GFRA3 KEAP1 FBXW7 KRAS IDH1 CACNA1S PIK3CA ZDHHC3 AP2S1 HRAS RALBP1 AP1B1 DAGLB FGFR2 NPSR1 ZBTB7C TERT
Column: 13059_2018_1434_MOESM1_ESM.xlsx-ST3-Unnamed_1
Caption: in cancer we analyzed 7546 individual samples across 26 tumor types (Pancan26, Additional file **1**)  This document contains additional supporting evidence presented as supplemental tables. (XLSX 50 kb)

Genes (42): CASP8 FGF21 BRAF KRAS FBXW7 IDH1 CDH1 BCL2L12 PNKP SMARCA4 TP53 ZBTB7C ATM NFE2L2 EPPK1 GRID2IP CDKN2A SMAD4 NRAS VPS13C ARID1A ERBB3 PIK3CA HRAS KEAP1 ZNF837 EP300 EFCAB14 KMT2D RB1 TMEM216 CDIP1 AP2S1 TERT PTEN CTNNB1 SPOP KRI1 TMEM214 APC FUS RASA1
Column: 13059_2018_1434_MOESM1_ESM.xlsx-ST7A-Hugo_Symbol

Genes (23): DAGLB TERT CACNA1S HLA-DOA RALBP1 AP2S1 TECTA TMEM214 GFRA3 GTSF1L MCM2 EPPK1 ZBTB7C ZDHHC3 XKR6 CCN4 NPSR1 KRI1 AP1B1 DECR1 CLDN9 CYFIP1 TYK2
Column: 13059_2018_1434_MOESM1_ESM.xlsx-ST7B-Gene

Paper: PMC5984361
